Paper: PMC11376963
Source: Rummagene, which extracts columns of genes from supplementary tables. Genes are given as human symbols even where the study used another organism, and not in the table's order.

Column: v1.xml-TABLE_1-Gene
Genes (14): TGFBRAP1 HPSE CHMP3 VPS4A VPS28 YES1 VPS41 SNX1 VPS16 SNF8 IST1 CHMP6 VPS36 VTA1
